Paper: PMC3712534
Gene lists read by software from the paper's tables and supplementary files (Rummagene). Names were converted to human gene symbols, whatever the organism studied; row order is not kept.

Column: v1.xml-Table_1-PTP
Genes (9): DUSP16, DUSP14, DUSP10, PTPN12, PTPN2, DUSP4, PTPN1, PTPRF, PTEN
